Paper: PMC5751789
Gene lists read by software from the paper's tables and supplementary files (Rummagene). Names were converted to human gene symbols, whatever the organism studied; row order is not kept.

Column: 12862_2017_1107_MOESM1_ESM.xlsx-S1_PIs-Table_S1
Caption: Physical interaction(Additional file **1**)  Human genes/proteins (51) that had direct physical interactions with TBE viral particle, TBEV proteins or RNA. Table S2. Human genes (76) encoding mRNAs (or proteins) that were up- or down-regulated in response to TBEV infection. Table S3. Human genes (9) that possessed allelic variants associated with susceptibility or resistance to TBEV infection. Table S4. Human genes (6) encoding proteins that were required for inhibitory effect of other proteins against TBEV or attenuated its antiviral activity. Table S5. Human genes (6): knockout of these genes in mice increased mortality rates or effected the other clinical manifestations of the disease. Table S6. All genes from the catalog (140 genes). Table S7. Direct physical interactions (25) that were obtained from STRING and passed manual verification. Table S8. Genes/proteins from the catalog (41) that had one or more pairwise interactions with human genes/proteins within the network. (XLSX 151 kb)
Genes (51): ARHGAP25 ARID2 BICD1 BMAL1 CASK CCDC14 DNTTIP2 EMILIN1 ENO1 FAM184A FURIN GIPC1 GOPC GRIP2 GRN HNRNPF IL16 ITGA3 ITGB3 JAG1 KAT5 LAMB1 LAMB2 MAGI2 MLPH MYH9 PDE4DIP PDLIM4 PEPD PHAX PHC2 RIMS2 RNF125 RPSA SCRIB SMARCB1 SPDL1 TAF15 TIA1 TIAL1 TJP1 TJP2 TLR7 TOM1L1 TRIM21 TXNDC9 TYK2 VIM VPS11 ZBTB17 ZCCHC17

Column: 12862_2017_1107_MOESM1_ESM.xlsx-S2_Up_down-Table_S2
Genes (75): A2M ATF6 BCL2 CCL2 CCL3 CCL4 CCL5 CD27 CD3E CD4 CD40 CD40LG CD69 CD8A CXCL10 CXCL11 CXCL12 CXCL13 CXCL8 EOMES FAS FASLG G3BP1 GFAP GSN GZMB GZMM HMOX1 HSPA1A ICAM1 ICAM2 ICAM3 IFIH1 IFIT1 IFIT2 IFNA1 IFNA2 IFNB1 IFNG IFNL3 IKZF2 IL10 IL12A IL12B IL15 IL18 IL1A IL1B IL2 IL2RA IL4 IL5 IL6 IL7R IRF1 IRF3 ITGAM LILRA4 LTF MKI67 MMP9 NQO1 OAS1 PDCD1 PRF1 PSMB10 PSMB8 RIGI RSAD2 SOCS1 SOCS3 TBK1 TBX21 TNF XBP1

Column: 12862_2017_1107_MOESM1_ESM.xlsx-S6_All_genes-Table_S6
Genes (139): A2M ARHGAP25 ARHGEF7 ARID1B ARID2 ATF6 BCL2 BICD1 BMAL1 CASK CCDC14 CCL2 CCL3 CCL4 CCL5 CCR5 CD209 CD27 CD3E CD4 CD40 CD40LG CD69 CD8A CIAO1 CXCL10 CXCL11 CXCL12 CXCL13 CXCL8 DNTTIP2 EMILIN1 ENO1 EOMES ERN1 FAM184A FAS FASLG FURIN G3BP1 GFAP GIPC1 GOPC GRIP2 GRN GSN GZMB GZMM HMOX1 HNRNPF HSPA1A ICAM1 ICAM2 ICAM3 IFIH1 IFIT1 IFIT2 IFNA1 IFNA2 IFNB1 IFNG IFNL3 IFNL4 IKZF2 IL10 IL12A IL12B IL15 IL16 IL18 IL1A IL1B IL2 IL2RA IL4 IL5 IL6 IL7R IRF1 IRF3 ITGA3 ITGAM ITGB3 JAG1 KAT5 LAMB1 LAMB2 LILRA4 LTF MAGI2 MAVS MKI67 MLPH MMP9 MYH9 NQO1 OAS1 OAS2 OAS3 PDCD1 PDE4DIP PDLIM4 PEPD PHAX PHC2 PRF1 PSMB10 PSMB8 RAC1 RIGI RIMS2 RNF125 RPSA RSAD2 S1PR4 SCRIB SMARCB1 SOCS1 SOCS3 SPDL1 TAF15 TBK1 TBX21 TIA1 TIAL1 TJP1 TJP2 TLR3 TLR7 TNF TOM1L1 TRIM21 TXNDC9 TYK2 VIM VPS11 XBP1 ZBTB17 ZCCHC17

Column: 12862_2017_1107_MOESM1_ESM.xlsx-S8_G_Neighbors-Unnamed_1
Genes (41): A2M ARHGEF7 ARID1B ARID2 CCL2 CCL3 CCL4 CCR5 CD4 CD40 CD40LG ERN1 FAS FASLG HSPA1A IFNA2 IFNAR1 IFNB1 IL10 IL1B IL2 IL2RA LAMB1 LILRA4 MAVS MYH9 NQO1 PEPD PSMB10 PSMB8 RAC1 RIGI RSAD2 SCRIB SMARCB1 SOCS1 TIA1 TJP1 TJP2 TYK2 XBP1

Column: 12862_2017_1107_MOESM1_ESM.xlsx-S8_G_Neighbors-Unnamed_2
Genes (21): A2M CCR5 CD40 CD40LG CIAO1 FAS FASLG HSPA1A IFNAR1 IL2 IL2RA LAMB1 NQO1 PSMB10 PSMB8 RIGI S1PR4 SMARCB1 TJP1 TJP2 TYK2
